Source: Rummagene, which extracts columns of genes from supplementary tables. Genes are given as human symbols even where the study used another organism, and not in the table's order.

Genes (6): NUCLEOLIN CKLF TBL1XR1 POLR3G SUPT20H CD82
Column: 11356_2023_Article_28052.nxml--Unnamed_0; 11356_2023_Article_28052.nxml--Parameters; 11356_2023_Article_28052.pdf-9-HFLTS_parameters; 11356_2023_Article_28052.pdf-16-Unnamed_1
Caption: the prevalence of ad hoc or standardized approaches to reshaping their tourism inspirations (Table **10**)  Weighted risk factor matrix summaryC11C12C13C21C22C23C31C32C33

Genes (8): C12orf57 C7 C6 C4A C2 C5 C9 C3
Column: 11356_2023_Article_28052.pdf-14-Unnamed_1

Paper: PMC10248976
